Paper: PMC3407172
Source: Rummagene, which extracts columns of genes from supplementary tables. Genes are given as human symbols even where the study used another organism, and not in the table's order.

Column: pone.0042064.s004.doc-0-Symbol
Caption: basis of their presence via Western blotting (Figure 2, and [17]) as listed in **Table S1**  Results of D283MED exosome proteomics. Table lists proteins identified by mass spectrometry or Western blot analyses. Gene/protein IDs, symbols, and names are presented, along with peptide count, source of identification (MS or Western blot), proteins’ predicted subcellular localizations and putative functions, and presence in the ExoCarta database. Details are at the bottom of the Table.(DOC)  Click here for additional data file
Genes (135): LTBP4, DNAJC7, SSX2, COL19A1, KRT10, ACOT9, P4HB, HNRNPDL, PRIM1, TF, NRIP3, HNRNPU, CFAP45, HSP90AB1, ANXA2, CUL3, SET, PHGDH, BIRC6, RPLP2, CENPE, RPS3, GPR107, EIF2S1, HSPB1, SCEL, MMRN1, YWHAZ, MYH9, SMARCA1, NEB, HNF4A, NEBL, JCHAIN, PKM, ZSCAN16, MCM8, H2AZ1, PITPNA, ALB, PDE6A, KRT1, PYGB, BLK, TPPP2, L1CAM, RDX, H2BC11, STON1, KRT14, EEF1A1, APOA4, ACTG1, KCNQ2, KHSRP, KRT2, DHX9, IDH1, CSNK2A2, CETN2, ADAMTS13, MDH2, TDRD3, TMPO, ATP5F1B, C3, CD9, ABCA4, HSPD1, MRPL45, A2M, NEDD9, KRT9, APOA1, GFAP, EIF3A, HSPA1B, BARD1, HSP90AA1, GHRH, ZNF25, PSMB3, ACTB, DSP, PSMC5, HSPA5, RNF115, UCN3, KHDRBS1, MYH10, SMC1A, EEF2, HSPA8, ACTN2, SLC25A4, PLK2, DNAJC28, KRT8, TMLHE, FUBP1, HPX, RFC1, CUL5, SYNCRIP, ARGLU1, HNRNPM, FGA, LFNG, HBB, GTPBP4, NDUFAF4, DPYSL3, GPNMB, H3C1, KIF16B, ALDOA, SLC25A5, DOCK7, SERPINA7, MYO1D, ERBB2, RNASE11, FGB, ASS1, SERPINA1, STXBP3, SPTBN1, FRMPD1, PCNT, APEX1, GSN, SOST, PCMTD2, FGF2, SUV39H2
